Paper: PMC3823804
Gene lists read by software from the paper's tables and supplementary files (Rummagene). Names were converted to human gene symbols, whatever the organism studied; row order is not kept.

Column: v1.xml-Table_6-NOMENCLATURE_HMTs
Genes (23): PRDM6, SUV39H2, EHMT2, NSD1, SUV39H1, KMT5C, SETDB1, SETD1B, EZH2, KMT5B, SETDB2, PRDM9, KMT5A, ASH1L, SMYD2, SETD2, SETD7, MECOM, DOT1L, PRDM8, PRDM16, EHMT1, PRDM2

Column: v1.xml-Table_6-SUBSTRATE_SPECIFICITY
Genes (14): PRDM9, PRDM6, SUV39H1, SETD2, DOT1L, SETD1A, PRDM2, EZH2, SUV39H2, MECOM, NSD1, PRDM16, SETD7, PRDM8

Column: v1.xml-Table_9-NOMENCLATURE_HDMs
Genes (18): KDM1B, KDM2B, KDM2A, KDM5C, KDM4D, KDM6B, KDM6A, KDM4B, KDM4C, KDM5B, KDM3A, KDM4A, KDM4E, KDM8, KDM3B, KDM5D, KDM5A, KDM1A
